Paper: PMC10787103
Source: Rummagene, which extracts columns of genes from supplementary tables. Genes are given as human symbols even where the study used another organism, and not in the table's order.

Column: ADVS-11-2305902-s001.xlsx-Sheet1-Table_S4_HNRNPD_3_UTR_targets_sensitive_to_changes_of_circLARP1B_levels
Caption: HNRNPD bindings on their 3′ UTR upon circLARP1B deficiency or overexpression (Figure 5a; Table **S4**)  Supplemental Table 4  Click here for additional data file
Genes (213): ABCB9, ADAM11, ADAT2, ADPGK, AFMID, ALS2, ARHGEF33, ARL17B, ATF2, BAG1, BET1, BIRC2, BLOC1S5, C21orf91, C2CD4C, C4orf46, CA5B, CAAP1, CAMK2D, CCM2L, CCP110, CD101, CDC45, CDK5R1, CDKN2AIP, CELF4, CELSR2, CENPH, CEP83, CHMP4C, CHTOP, CIAO2A, CIT, CNOT7, CNOT8, COG5, COPS4, COX18, CREBL2, CUL4A, CUX1, CWF19L2, DARS2, DDX43, DHX40, DLC1, DNAJB4, DNAJC25-GNG10, DNPEP, DOCK1, DSE, DTNB, DZIP1L, ECHDC2, EPB41L1, EPHA2, EPS8L2, ERAP1, FAM114A2, FAM120C, FAM177A1, FAM229B, FAT2, FBRSL1, FCHO2, FTCDNL1, GABPB2, GALK2, GALNT12, GNG10, GOLGB1, GOLIM4, GPN3, GPR155, GRAMD1C, GRIK2, GRIN3A, GSDMB, GTF2A1, GUF1, HAL, HAUS6, HBS1L, HDGFL3, HERC3, HERC4, HOMER1, HYKK, IL11, INTS4, IQSEC2, KCTD3, KDM4C, KDM8, KIAA0513, KIF3C, KIRREL1, KLF5, LCORL, LDLRAD3, LIN28A, LONRF1, LRIG2, MAGIX, MAMDC2, MAN1A2, MAP9, MED13L, MFSD8, MICOS10, MLLT10, MSH3, MTARC1, NBEA, NBEAL1, NCAPG, NDFIP2, NEB, NEURL3, NME7, NSL1, NUDT7, NXT2, OPHN1, OSBPL3, OXTR, P4HA1, PARP14, PATL1, PCMT1, PCMTD1, PDGFA, PER3, PIGG, PINX1, PKP4, PLEKHA7, PLOD2, PRMT3, PRRG1, PRSS54, PSMD9, PTPN12, PUS7, PXDC1, R3HDM2, RALGPS1, RAPGEF3, RASSF2, RBM20, RBM24, RELN, RIPK4, RNF32, RPP30, RPS3A, RYK, SCAF11, SCLT1, SEC14L2, SEMA3F, SLC25A12, SLC25A40, SLC30A9, SLC36A1, SLC37A1, SLC46A3, SLC49A4, SMCHD1, SNX4, SP6, SPAG1, SRSF7, ST3GAL3, STAM, STK11, STRADB, SUGT1, TAF1, TENT2, TET1, TMTC3, TMX1, TNFRSF10D, TOM1L1, TRIM2, TRIM5, TRIM68, TRIT1, TSEN2, ULBP1, USP45, UTRN, VPS26A, VRK3, WDR7, WWC2, WWP1, YTHDC2, YY2, ZDHHC17, ZFAND1, ZMYM5, ZNF140, ZNF142, ZNF224, ZNF322, ZNF512, ZNF566, ZNF585A, ZNF667, ZNF680, ZNF765
